Paper: PMC4284696
Source: Rummagene, which extracts columns of genes from supplementary tables. Genes are given as human symbols even where the study used another organism, and not in the table's order.

Column: ijms-15-22092.pdf-0-Gene
Genes (7): BDNF, GDNF, IL10, IL17A, IL2, IL22, IL4
